Paper: PMC10762532
Source: Rummagene, which extracts columns of genes from supplementary tables. Genes are given as human symbols even where the study used another organism, and not in the table's order.

Column: WJCO-14-549.nxml--Unnamed_0
Caption: Therefore, this paper will discuss prevalent cancer types globally. Table **1**  List of adenosine triphosphate induced cell death core genes and their relationship with tumorsP2RX7CASP3PANX1NLRP3CASP1P2RY1P2RY11ORAI1STIM1CASP8CASP9CASP7P2RX3NLRP1P2RX4P2RX5SAPKp38 MAPKASK1NOX2baxMLCROCK IERK1/2P2X6CYTCTNF-αP2RY5P2RY14P2RY13P2RY12P2RY6P2RY4P2RY2ANO6cyclinE2cyclinD2
Genes (29): PANX1, CASP9, ANO6, CASP1, P2RX6, CASP7, P2RY1, P2RY12, MAP3K5, CASP8, STIM1, P2RX3, P2RY2, P2RY11, ORAI1, P2RY4, CASP3, P2RY6, P2RX7, NLRP3, LPAR6, MAPK9, P2RY13, NLRP1, P2RX4, P2RY14, P2RX5, MLC1, CYBB
